Paper: PMC13518425
Gene lists read by software from the paper's tables and supplementary files (Rummagene). Names were converted to human gene symbols, whatever the organism studied; row order is not kept.

Column: v1.xml-Table_1-Gene_Locus
Genes (6): HLA-A, HLA-DRB1, IFNL3, CXCL8, HLA-B, HLA-C
